Paper: PMC6812683
Gene lists read by software from the paper's tables and supplementary files (Rummagene). Names were converted to human gene symbols, whatever the organism studied; row order is not kept.

Column: v1.xml-Table_2-Gene
Genes (26): ADAMTS2 AGA ATP2B2 BNC2 CASR EIPR1 ESD FGGY FUT1 GTF2I IGF1R ITGB2 KANK2 MAD1L1 MLPH PSME4 PTPN5 PTPRN2 SLCO3A1 TGFBR1 TRAPPC9 UBR4 ZFAT ZNF518B ZNF541 ZNHIT6

Column: v1.xml-Table_3-Gene
Genes (16): ANO1 CDH23 CYFIP1 FGGY GTF2I GUCA1B HPCAL1 IRF9 MAD1L1 MPPED1 PRRG4 TGFBR1 TNXB ZNF254 ZNF518B ZNHIT6

Column: v1.xml-Table_4-Outcome_CHD_CC4D_2015
Genes (8): CASR GUCA1B ITGB2 KANK2 MLPH PTPN5 PTPRN2 TGFBR1
